Paper: PMC8436520
Source: Rummagene, which extracts columns of genes from supplementary tables. Genes are given as human symbols even where the study used another organism, and not in the table's order.

Column: 12865_2021_Article_452.nxml--WES_Result-_Gene_s_Variant_s
Genes (7): IL12RB2 IFNGR2 IRAK1 IKZF1 IL12B IFNGR1 IKBKB
